Paper: PMC12663359
Source: Rummagene, which extracts columns of genes from supplementary tables. Genes are given as human symbols even where the study used another organism, and not in the table's order.

Column: 41523_2025_848_MOESM2_ESM.xlsx-Table_S1-Supplementary_Data_S1_List_of_evaluated_genes_in_the_young-onset_breast_cancer_cohort
Genes (643): CTR9 CAT MAPKAP1 PHF10 CEBPA CDK7 ERCC6 CBLB SMIM13 BCLAF3 UCHL5 NTHL1 ABCA10 USP1 PER3 ESR1 FANCB RCC1 CREBBP INO80B PDGFRA CCNE1 PRIMPOL CHST15 CTCF GTF2E2 DHCR7 PRKAR1A CCND3 MTERF1 PINK1 PNKP SF3B1 RAD51 AXIN2 NBPF10 RAD1 MBIP PAX5 CCDC175 SPDL1 NOTCH1 KLHDC8B DKC1 KDR HFE XPA IGSF22 ARID3A JMJD1C RAD51C TTC21A IGF1R POT1 STK11 RECQL VPS72 MITF ANKRD36B HERC2 POLE3 ZNF451 HRAS FMR1 COL17A1 PPEF2 XRCC1 SMARCC2 RBBP4 ERCC4 ADRA2A BLM PIK3R1 SMARCA4 CDC73 EME2 FANCI PCNA SLC6A5 FAP CDH1 GPRC5A APOBEC3B SDHA SRP72 ZNF599 TSHR RASSF2 MSH6 ITGB3 FAAP100 SGO2 FETUB CLHC1 FRY EGFR USP45 EEF2K AFDN CASP8 ABCC11 ARID1B HMBS PIGN CHL1 PTCH1 TREX1 APLF ERBB2 MAP2K4 FAH TP63 RPA3 STAT3 ARID3C NPL SMARCB1 POLM TMEM127 SDHB BRIX1 MUS81 ATR PALB2 SLBP STAG2 CXCR4 RAD18 MAP2K1 TGFBR1 G6PC3 TNFSF8 SPRTN NBN POLE4 SIGLEC1 MRGBP MTA2 TREX2 TNFAIP8 CIC DDX60L DMC1 ARID5A SWI5 NDUFA10 MET CDK6 RUNX1 CCNH FOXA1 SMAD4 SHPRH SLC25A13 MTA3 NFKBIZ SLCO1B3 SPIDR ZNF311 OXSM SDHAF2 WFDC8 PIK3CA RAD54B DLL1 PHF6 SOS1 TOP3A INO80D TMPRSS15 HABP2 GAGE2A RUVBL1 BRCA1 ERCC5 PDS5B SWSAP1 L2HGDH EP300 RMI1 DICER1 FANCM PRKN SAMD9L PTPN11 CCNT1 KMT2B CDKL2 ZNF217 XBP1 RNASEL SHLD3 MTAP EXT2 RPS6KC1 LZTR1 KAT5 OTOA PREX2 NLRP7 DROSHA ZNF257 CHEK2 MPG FLCN SMG1 MTG2 DIS3L2 CDKN2A FEN1 PTEN UNG DOCK8 LMO1 BBOF1 BAZ1A ABCC12 BPIFB4 COL7A1 VPS35L CFAP46 AMDHD2 PHKB PRDM1 ITK MSH2 WNT8A FGFR1 KMT2D SLC4A1AP POLH SERPINA1 FGFR2 NANP SLAMF6 ZFP36L1 TTF2 HAX1 ALK NFRKB ATRX CBL BMPR1A SPPL3 NOX1 POLD2 RUVBL2 ACTR8 GATA2 CDKN2B BRAF CETN2 ZNF582 ECT2L HDAC2 CASP5 ZMIZ1 MEN1 MBD4 FLOT2 SLX4 RNF168 NUP188 AKAP6 DNTT SMARCD2 BCOR SMC6 POLE2 DMAP1 CBFB ENDOD1 OGG1 MNAT1 ENDOV DPF2 USP9X POLQ SUFU PTPRD ARID5B DNAH3 TERT SPEN S1PR3 CHD5 PRF1 NEIL2 ARID1A KRT18 CCNF CIB1 ENTPD4 ALKBH2 CNOT3 DDX41 EIF2B4 MGMT INO80E FYB2 KDM6A ZNF880 POLD4 ATRIP ACTL6A FLG2 FANCD2 PRDM9 TDG MPL AKT1 PAFAH2 MAP3K1 FANCC KIT MAGEF1 ZNF750 BRD7 FILIP1 FH NRAS GUCY1A1 CNTROB IL25 MORF4L2 MMS19 NF1 NOD2 ZSWIM7 UBA3 GTF2H4 RAD51B PRSS3 GIMAP6 SMARCA5 RAD23A GEMIN5 JAKMIP3 NF2 HDAC1 ACTR5 SMARCA1 VHL EXT1 ZNF703 EFCAB13 DNAH2 SBDS CDH10 FTMT INO80C PMS2 PTPRF KRAS XRCC3 SDHD ERBB3 CLK2 MCAT TP53 UBE2L3 DNAH7 DUT ZIM2 STAP2 GPC3 TNK2 FGFR3 DCD RBBP7 RBKS PARG DMD HMCES AKAP11 GPRIN1 BUB1B MED23 MCRS1 RET RPA4 PTPN13 UROD RIT1 WRN MAP2K2 SDHC AKT2 ACTR6 PRKCQ MST1R MRE11 GATA3 BRIP1 CA12 IFIT2 GTF2H1 CUX1 HSD3B1 MEAF6 PMS1 MDM2 TAOK1 MLH1 MAX RPA1 LIG1 GTF2H3 CRYBG3 FOXP1 PHIP CASP10 CXCL6 FASLG PER1 MUC16 MSH5 EPSTI1 PRSS1 DDB2 TBX3 ACTL6B AKAP9 MORF4L1 NTRK1 SMC5 ATP10B FANCA SPOP NEIL1 SLC15A5 ATG4C HUS1 SHLD1 TNFAIP6 SMARCD1 PPL ACTB EPC2 SETD2 EPS8L1 DDB1 RHOA CHD3 GTF2H2 ELANE LIG4 BAZ1B APEX2 TSC1 RPA2 PBK HNRNPCL2 TH PPM1D GJB2 CDK4 MLH3 CPAMD8 ITIH2 PBRM1 CGRRF1 XPC ZNF34 PPFIA4 POLA1 DNAH6 FAS SRY POLG SLC60A2 SMARCD3 PRKDC YEATS4 SLC23A2 DNPH1 FREM2 VPS13B SPATA4 MROH2B SMUG1 GLI3 KAT6B TFPT ABRAXAS1 NEIL3 RAD23B RAD52 MUC17 GRIP1 CHEK1 NOP10 POLR3GL RBM8A RB1 DCHS2 ABL1 IL12RB2 CDK9 RHBDF2 ASXL1 XCR1 CHRNB3 FANCF EYS SRL RAD9A BTK CFHR5 NIN STRIP2 GBA1 POLE XRCC2 POLD1 MDC1 ADPRH SMARCA2 ABCA12 PDE4DIP PHOX2B SHOC2 TGFBR2 TDP1 ME1 NDRG4 EPC1 TSC2 SH2D1A C5orf52 RFWD3 BRD8 PRMT7 CFTR RNF4 MTA1 ATM MMP3 ATXN3L LIG3 RECQL4 CALCOCO2 EXO5 MYC TFAP2A INO80 MSH3 TIMP3 MUC6 ACCS GNAS HFM1 RECQL5 NPAT FBXW7 POLK ZNF677 KDM5B TRRAP SPO11 FANCE PABPC3 RAD50 TIMD4 EP400 POLB SERPINI2 ABCB11 APC ERCC1 GEN1 AR HNF1A ARHGEF12 FAM221A SLC22A16 CCDC7 CHRAC1 CHD4 FAT1 ERCC2 FANCG LAMB4 DNMT3A RIF1 RAD51D CDKN1B SETBP1 ARID3B ARHGAP32 RAF1 ECEL1 NSD1 ANKRD26 RAD54L TTF1 BARD1 XRCC4 PTCHD3 PIF1 AXIN1 POLD3 FANCL NCOR1 BRD9 WAS DNA2 ZSCAN29 ARID2 ETV6 LRRC69 NOTCH2 WT1 ERCC3 ZNHIT1 BAP1 ZNF491 RNF8 NHP2 BANK1 TOPBP1 WDR48 SMARCE1 CDKN1C ING3 SH2B3 KMT2C PARPBP CYLD EPCAM TLCD4 BICRA PRR14L REST ADARB1 MSH4 ERBB4 CCND1 TET2 SMARCC1 POLL RINT1 NPIPB11
